Gene lists read by software from the paper's tables and supplementary files (Rummagene). Names were converted to human gene symbols, whatever the organism studied; row order is not kept.

Genes (6): CD14, PTPRC, KIT, CD38, FCGR1A, CD34
Column: 2022_281692_KUUSANMAKI_SUPPL.pdf-38-Marker

Paper: PMC10316276
